Paper: PMC11706425
Gene lists read by software from the paper's tables and supplementary files (Rummagene). Names were converted to human gene symbols, whatever the organism studied; row order is not kept.

Column: PSP4-14-130-s003.xlsx-StudiesGeneral-Unnamed_5
Genes (346): SLC12A6, CYP2S1, PSMC5, CAT, UGT2B11, PTGIS, UGT1A4, ABCA8, PRXL2A, ALDH16A1, AOC2, SLC27A3, UGT1A1, BDH2, SLC23A2, SLC35F6, SLCO2B1, ABCB4, CYP3A5, AKR1D1, DPP3, HAGH, SLC25A4, SLC15A1, MMP2, ASPRV1, CYP2W1, PRDX1, SLC29A3, PON1, ADH1C, CYP1A2, CYP2F1, SLC37A1, RNASE4, SLC51A, TAP1, AOX1, GSTM3, SLC26A1, PSMC2, YBX1, CYP51A1, ABCA9, CTSA, SLC39A14, CYB5R1, RNASET2, MGST1, GSTP1, ALDH6A1, PEPD, SULT1B1, ABCD3, SLC2A10, CRYZ, SLC25A6, GLO1, CYP2E1, PDIA3, UGT1A10, CYP20A1, SLC43A3, UGT1A7, ABCD4, RNH1, CYP4F22, CYP1B1, ENDOD1, SLC25A17, SULT2A1, CYP3A7, UGT1A9, YWHAH, GSTM2, TPMT, MAT1A, DPYD, SLC12A7, PDIA6, ALDH4A1, CPB2, CTSG, TXN2, CTSZ, ADAM10, SLC5A6, AKR1B1, CYP4F11, PSMC1, ALDH3A1, SLC32A1, TPP1, CYP3A43, SLC43A2, SLC1A2, SLC30A7, SLC38A10, SLC27A4, SLC27A5, SLC46A3, SLC31A1, ALDH1L1, SLC22A7, CPVL, PREP, AOC3, TATDN1, SLC17A5, CYP2C9, CYP2U1, CTSD, UGT2B4, ABCB7, FAP, XPNPEP1, FMO1, UGT2A1, CYP19A1, CSTA, SLC47A1, ABCC2, CYP4A22, CYP3A4, SLC35A3, SLC30A1, BLMH, ALPI, CAPN2, CPN1, COMT, SLC2A14, DHRS7, SLC33A1, PRCP, UGT2B10, SLC35B1, SLCO1B1, FMO3, SLC2A3, PI16, CYP39A1, SLC25A40, NHERF2, MGST2, ALDH1A1, SERPING1, GSTA2, UGT3A1, SPINK5, TXNL1, SLC35A4, CPM, SLC7A5, SLC16A2, ABCA10, GSR, TXNRD1, CPA3, SLC1A4, SLC44A2, SLC25A16, ALDH1L2, SLC51B, ADH1B, POR, XPNPEP3, UGT1A3, SLC37A4, SLC15A4, CYB5A, CYP4F3, SELENBP1, FMO5, SLC11A2, CYP4F8, CCS, SLC2A13, SLCO1B3, ADH5, ABCG8, LAP3, TMX1, SLC40A1, CPN2, SULT1A3, CYP2C18, ABCA1, TAP2, SLC7A2, CYP4F2, AKR1C2, CSTB, SLC22A9, SLC39A9, ABCB11, GPX4, CYB5R2, CTSB, CYP2A7, GPX1, SLC2A12, GPX3, ABCC3, SLC27A6, PSMC3, CST6, P4HB, CYP2J2, SLC25A5, GSTK1, UGT2A3, SLC13A5, EPHX1, ABCD1, AKR1C1, AKR1C3, SLC35B2, NHERF1, ABCB8, UGT2B7, CES1, DCD, AKR7A2, SLC25A31, SLC35C1, MAOA, CYP2C19, CYP2C8, CYP4V2, SOD2, TGM3, ABCA6, CYP2B6, SLC39A11, UGT2B17, SLC28A1, PDIA4, CYP2D7, CYP7A1, SLC6A12, SULT1E1, CPQ, UGT1A8, CYP26A1, CYP2D6, LNPEP, TST, SSC5D, SOD1, DPP4, CES2, ABCG2, SLC35F4, CYP2A13, ESD, ERAP1, UGT1A6, GSTO1, SLC2A1, SLC4A1, GLRX3, NNMT, TXNDC12, CYP4A11, ABCB5, ANPEP, SLC67A1, SLC22A1, UGT1A5, CBR1, SLC10A1, LONP1, ABCC4, PRDX6, SLC4A2, UGT2B15, PRDX3, SLC27A1, SLC9A9, EPHX2, ABCC5, CYP4F12, SLC19A3, SLC30A9, PIN1, PSMC6, SULT2B1, SLC44A1, CYP8B1, DPP7, ABCE1, SLC38A4, SULT1A1, ALDH3A2, MPST, SLC25A46, TXNDC5, CAPN1, CYP7B1, GSTM5, SLC39A7, DNPEP, METAP1, GSTM4, SLC1A3, ABCA13, VKORC1, CBR3, CTSC, CYP1A1, CYP46A1, GSS, SND1, CD163, PRDX4, SLC12A2, LTA4H, SLC35D1, CYP2A6, TXNDC17, PRDX5, BLVRA, CYB5R3, SULT1A4, TXN, ALDH2, SLC1A1, SLC39A10, ABCB1, SLC29A1, SLC4A10, GLRX, RNASE1, SLC43A1, CYP27A1, SLC34A3, PRDX2, SLC27A2, RNPEP, MGST3, CST3, ALDH1B1, AKR1A1, SLC41A3, SOD3

Column: PSP4-14-130-s003.xlsx-StudiesDetails-Unnamed_5
Genes (19): CYP2D6, CYP4A11, CYP4F11, CYP3A43, CYP4F2, CYP3A5, CYP2E1, CYP2J2, CYP2C18, CYP3A7, CYP2C19, CYP3A4, CYP2B6, CYP2C8, CYP1A2, CYP2A6, CYP2C9, CYP4F12, CYP1A1

Column: PSP4-14-130-s003.xlsx-ProteinExpression-Unnamed_4
Genes (4): CYP3A43, CYP3A4, CYP3A5, CYP3A7
